Paper: PMC9251540
Source: Rummagene, which extracts columns of genes from supplementary tables. Genes are given as human symbols even where the study used another organism, and not in the table's order.

Column: fimmu-13-903475.nxml--Name
Caption: and FZD, and T cell factor/lymphoid enhancer factor (TCF/LEF) (16) ( Figure 1 and **Table 1**)  Differentially expressed genes involved in Wnt/β-catenin, Notch signaling pathway and pyroptosis in RA-FLS (P<0.05)SFRP1↑↓NOTCH1NLRP3
Genes (17): LEF1 ADAM10 WNT5A FZD1 RBPJ CASP4 HDAC1 GSDMD CASP5 CASP1 MYC FZD2 MAPK8 IL18 TCF7 BCL9 FZD6
